Gene lists read by software from the paper's tables and supplementary files (Rummagene). Names were converted to human gene symbols, whatever the organism studied; row order is not kept.

Genes (6): IL17RA, MAPK8, STAT1, IL17F, TRAF3IP2, IL17RC
Column: fimmu-11-01065.nxml--Mutant_gene
Caption: IL17RC (201, 254), and ACT1 (TRAF3IP2), a membrane-proximal adaptor of IL17 receptor (255, 256) (**Table 8**)  Germline mutations leading to chronic mucocutaneous candidiasis disease (CMCD)IL17FIL17RAIL17RCTRAF3IP2STAT1MAPK8

Paper: PMC7314950
